Paper: PMC11331091
Source: Rummagene, which extracts columns of genes from supplementary tables. Genes are given as human symbols even where the study used another organism, and not in the table's order.

Column: pnas.2405041121.sd01.xlsx-LogFC_-1_9_p_Value_0_01-Primary_gene
Genes (213): ABCF1 ABCF2 ANKRD11 ARFGAP2 ARRB2 ASPH C18orf21 C1D CAPZA1 CAPZA2 CAPZB CCDC124 CCNDBP1 CDC7 CEP350 CEP43 CFAP97 CHERP CHLSN CLSPN CNOT11 DDX42 DDX46 DGLUCY DONSON DRG1 EEF1A2 EEF1D EEF1G EIF2AK2 EIF6 ELP1 ELP2 ELP3 EXOSC10 EXOSC2 EXOSC3 EXOSC4 EXOSC5 EXOSC7 EXOSC8 EXOSC9 FARSB FAU FIG4 FKBP15 FKBP3 FRA10AC1 FTSJ3 GNL2 GNL3 GNL3L GPRASP2 GTF2E1 GTF2E2 GTPBP4 HECTD3 HERC2 HNRNPLL HTATSF1 IGHMBP2 IK ILF2 INTS2 INTS7 LENG1 LENG9 LIG4 LLPH LRRC53 LRRFIP2 LYAR MCM9 MED7 METAP2 MIOS MPHOSPH6 MRTFA MRTFB NAA50 NEMF NMT1 NOC2L NOC3L NOL12 NOP2 NPM1 NUCLEOLIN NVL PA2G4 PDS5A PDS5B PIKFYVE PLK1 POP1 POP4 POP7 PPP2R3C PPP4R3A PRKACA PRKACB PRKAR1A PTBP1 PTK2 R3HDM4 RAD21 RAP1GDS1 RBM17 RBM27 RMP64 RPL10 RPL10A RPL11 RPL12 RPL13 RPL13A RPL14 RPL15 RPL17 RPL18 RPL18A RPL19 RPL21 RPL23 RPL23A RPL24 RPL26 RPL26L1 RPL27 RPL27A RPL28 RPL29 RPL3 RPL30 RPL31 RPL32 RPL34 RPL35 RPL35A RPL36 RPL36A RPL37 RPL37A RPL4 RPL5 RPL6 RPL7 RPL7A RPL8 RPLP0 RPLP1 RPLP2 RPP25 RPP30 RPP38 RPP40 RSBN1L SDAD1 SEH1L SENP6 SERBP1 SESN2 SF3A1 SF3A2 SF3A3 SF3B1 SF3B2 SF3B3 SF3B4 SF3B5 SF3B6 SLC4A1AP SMC4 SMU1 SNRPB2 SNRPD3 SNRPG SNX1 SNX17 SNX3 SNX5 SNX6 SRP9 SRPK1 SRPK2 STAG2 STAU1 SYNE2 SYNRG TCF25 TP53 TRMT6 TSPAN4 U2SURP UFL1 UFM1 USO1 VAC14 WAPL WASHC2A WASHC2C WASHC3 WASHC5 WDHD1 WDR24 WDR59 XRCC4 XRCC5 XRCC6 ZC3H4 ZNF277 ZNRD2 ZZEF1
